Paper: PMC12801500
Source: Rummagene, which extracts columns of genes from supplementary tables. Genes are given as human symbols even where the study used another organism, and not in the table's order.

Column: 12967_2025_7507_MOESM2_ESM.pdf-0-Unnamed_3
Genes (8): MR1 CD8A NCAM1 ZBTB16 EOMES CD4 TBX21 KLRB1
